Paper: PMC4600625
Source: Rummagene, which extracts columns of genes from supplementary tables. Genes are given as human symbols even where the study used another organism, and not in the table's order.

Column: aging-07-673.nxml--Gene
Caption: RNA was extracted from the SN using RNeasy® kit (Qiagen). cDNA was synthesized from **1**  Primers for RT-PCRCaspase-8Lysozyme 2NOS2TNFIL1BIL6ACTB
Genes (5): IL6 ACTB IL1B NOS2 TNF
